Paper: PMC7400743
Gene lists read by software from the paper's tables and supplementary files (Rummagene). Names were converted to human gene symbols, whatever the organism studied; row order is not kept.

Column: 41598_2020_69843_MOESM2_ESM.xlsx-Table_S6-candidate_genes-Table_S6_Number_of_pit_viper-specific_amino_acid_substitutions_of_the_47_candidate_genes
Caption: Supplementary tables
Genes (41): ADAMTS2, ADGRL2, AGTR1, AKR1D1, C1QL2, CAST, CCNQ, CERS6, CHMP6, CLCN5, COQ5, CRYAB, CYBB, DECR2, DPY19L4, ENPP3, ETFBKMT, GK5, HABP4, HRH2, KCNC2, KCNH8, KCNK17, KCNK4, LHX3, LRRC3, MYOT, NDUFB8, NOC4L, SETD7, SKA1, SLC30A6, SLC45A1, SLC5A1, SLC6A16, TMEM9B, TRPA1, VWA7, WAPL, WWOX, ZNF703

Column: 41598_2020_69843_MOESM2_ESM.xlsx-Table_S7-ecpression_pattern-Unnamed_1
Caption: Supplementary tables
Genes (39): ADAMTS2, ADGRL2, AGTR1, AKR1D1, C1QL2, CAST, CCNQ, CERS6, CHMP6, CLCN5, COQ5, CRYAB, CYBB, DECR2, DPY19L4, ENPP3, ETFBKMT, GK5, HABP4, HRH2, KCNC2, KCNH8, KCNK4, LHX3, LRRC3, MYOT, NDUFB8, NOC4L, SETD7, SKA1, SLC30A6, SLC45A1, SLC6A16, TMEM9B, TRPA1, VWA7, WAPL, WWOX, ZNF703
